Gene lists read by software from the paper's tables and supplementary files (Rummagene). Names were converted to human gene symbols, whatever the organism studied; row order is not kept.

Genes (10): NUCLEOLIN C4A C7 PLAC8 BBS9 C3 C6 TBL1XR1 C5 C12orf57
Column: ol5c02448_si_002.pdf-22-Unnamed_0

Genes (9): C7 BBS9 C2 C9 PLAC8 C3 C6 TBL1XR1 C4A
Column: ol5c02448_si_002.pdf-22-Unnamed_1

Genes (10): C9 C2 PLAC8 C7 C3 BBS9 C4A C5 TBL1XR1 C6
Column: ol5c02448_si_002.pdf-23-Unnamed_0

Genes (9): C6 C4A BBS9 C9 TBL1XR1 C3 C7 C12orf57 C5
Column: ol5c02448_si_002.pdf-23-Unnamed_1

Paper: PMC12418491
